Paper: PMC4810363
Source: Rummagene, which extracts columns of genes from supplementary tables. Genes are given as human symbols even where the study used another organism, and not in the table's order.

Column: srep23562.nxml--Function
Caption: with respect to CM-related, mesenchymal, epithelial and stemness genes (Fig. 2A, left panel and **Table 3**)  Differentially expressed genes between NCAM1+CD133−, NCAM1+CD133+ and NCAM1−CD133+ human fetal kidney cells presented according to their functionCap mesenchymeSIX1SIX2DACT1DNM3OSHOXC11HOXD11EYA1MFAP4OSR1TGFBICDH11TPM2BMP1CDH2LEF1FOXC2VIMMET–MesenchymeCOL1A2COL3A1COL5A2FN1MMP2MMP9SERPINE1SNAI1SNAI2TIMP1TWIST1WNT5AWNT5BSPARCTGFB1TGFB2TGFB3ZEB1ZEB2CDH1CDH3CLDN4CLDN7CRB3DSPMET–EpitheliaGJB3KRT18KRT19KRT8MIR200AMUC1OCLNPKP2FZD7POU5F1hESCsSOX2
Genes (51): BMP1 CDH1 CDH11 CDH2 CDH3 CLDN4 CLDN7 COL1A2 COL3A1 COL5A2 CRB3 DACT1 DSP EYA1 FN1 FOXC2 FZD7 GJB3 HOXC11 HOXD11 KRT18 KRT19 KRT8 LEF1 MFAP4 MMP2 MMP9 MUC1 OCLN OSR1 PKP2 POU5F1 SERPINE1 SIX1 SIX2 SNAI1 SNAI2 SOX2 SPARC TGFB1 TGFB2 TGFB3 TGFBI TIMP1 TPM2 TWIST1 VIM WNT5A WNT5B ZEB1 ZEB2
